Gene lists read by software from the paper's tables and supplementary files (Rummagene). Names were converted to human gene symbols, whatever the organism studied; row order is not kept.

Genes (895): A2M, AARSD1, ABCA13, ABCA3, ABCA4, ABCC9, ABCG1, ABCG2, ABI3BP, ABLIM1, ABLIM3, ACAN, ACTBL2, ACTC1, ACTG2, ADAM21, ADAM23, ADAM28, ADAM8, ADAMTS14, ADAMTS9, ADGRD1, ADM, ADRA2C, ADRB2, AFP, AK4, AK5, AKAP6, AKR1B10, ALDH1A3, ALK, ALPK3, ALS2CL, AMPD3, ANGPTL4, ANGPTL7, ANKRD1, ANKRD29, ANKRD36, ANKRD36B, ANKRD36C, ANLN, ANO3, ANXA10, ANXA8, ANXA8L1, AP1S3, APCDD1L, AQP11, ARFGEF3, ARHGAP11A, ARHGEF10, ARHGEF28, ARHGEF37, ARHGEF4, ARR3, ARRDC4, ASB14, ASB2, ASB5, ASF1B, ASPNAT, ATAD2, ATAD5, ATF7-NPFF, ATP10B, ATP13A3, ATP2A1, ATP6V0A4, ATP8A1, ATP8B1, ATP8B4, AURKA, AURKB, B4GALNT1, BDKRB1, BDNF, BEND7, BEST3, BIRC3, BLM, BMP2, BMP6, BOLA2B, BRCA1, BRICD5, BRIP1, BRSK2, BUB1, BUB1B, C12orf75, C1QTNF2, C2orf72, C2orf92, C3, C3orf52, C4BPB, CA12, CA9, CABLES1, CACNA1A, CACNA1C, CACNA1H, CACNG8, CALB2, CALHM6, CAMK1D, CAMK2N2, CARMIL2, CARNS1, CCBE1, CCDC14, CCDC144A, CCDC146, CCDC150, CCDC154, CCDC18, CCDC200, CCDC39, CCDC81, CCDC85C, CCDC88C, CCDC9B, CCL2, CCL20, CCL5, CCL7, CCL8, CCN4, CCNA2, CCNB1, CCND1, CCNE2, CCNL1, CCR7, CD163L1, CD274, CD36, CD44, CD55, CD58, CD82, CD9, CDC20, CDC25A, CDC25C, CDC45, CDC6, CDCA2, CDCP1, CDH10, CDH4, CDH6, CDK11A, CDK5RAP3, CDKN3, CDRT4, CEACAM19, CELF2, CELSR2, CEMIP, CEMIP2, CENPE, CENPF, CENPI, CENPM, CENPU, CEP128, CEP43, CEP55, CERS1, CFAP92, CFLAR, CGA, CHD5, CHI3L1, CHMP4C, CHRM3, CHRNA1, CIP2A, CKAP2L, CKB, CKS2, CLDN1, CLDN16, CLDN18, CLDN20, CLDND2, CLSPN, CMYA5, CNKSR1, CNN1, CNNM1, CNTN3, CNTN5, COL17A1, COL25A1, COL4A1, COL4A2, COL4A4, COLEC10, CORO6, COX20, COXFA4L3, CPED1, CRYAB, CRYGS, CSF2, CSF3, CSGALNACT1, CSMD2, CSPG5, CTSS, CTTNBP2, CXADR, CXCL1, CXCL14, CXCL2, CXCL3, CXCL5, CXCL6, CXCL8, CXCR6, CYP26B1, CYP2B6, CYP2D7, CYP2E1, CYP2S1, CYP46A1, DAW1, DBNDD1, DCBLD2, DCDC2B, DCLK2, DDIAS, DDIT4L, DDX47, DENND3, DEPDC1, DEPDC1B, DES, DET1, DGAT2, DGKG, DHPS, DHRS2, DIAPH3, DIO2, DLGAP5, DLL4, DMXL2, DNAH5, DNAJC6, DNER, DOCK10, DOK3, DPY19L2, DRAM1, DRC2, DSP, DUSP5, DUSP8, DYNLT4, DYSF, E2F1, E2F7, E2F8, EBLN2, ECHDC2, EDNRB, EEF1A2, EGF, EGFL8, EHF, EIF4A1, ELF3, ELMOD1, EML5, ENC1, ENO2, ENPP3, ENPP4, ENTREP2, EPHA1, EPHA5, EPHX4, EPN3, EPPK1, ERCC6L, ERICH5, ERO1B, ESCO2, ESM1, ESR1, ESYT3, EVI2B, EXO1, EXOC6, EXTL1, F2RL2, F3, FAM107B, FAM111B, FANCA, FAT1, FBXL22, FCRLA, FDCSP, FGD4, FGF11, FGF22, FGF5, FGF7, FGL2, FMN1, FMN2, FNDC1, FOLR3, FOSB, FOXA1, FOXC1, FOXE1, FOXF1, FPR1, FPR2, FREY1, FRK, FST, FTCD, FZD5, GABARAPL1, GABBR1, GABBR2, GABRA2, GAD1, GALNT15, GALNT18, GALNT6, GATA2, GBP2, GBP4, GCH1, GCNT3, GCNT4, GCSAM, GDNF, GFRA1, GJA3, GK, GKAP1, GLRX, GNAZ, GNB3, GNG4, GNPTAB, GOLGA8A, GOLGA8B, GOLGA8Q, GPR135, GPR150, GPR155, GPR17, GPR176, GPR183, GPR37, GPR37L1, GPR68, GPRC5A, GPRC5B, GPRC5C, GRAMD1B, GREM1, GREM2, GRIN1, GSAP, GSDMB, GSTO2, H2AC8, H2BC7, H2BC8, H2BC9, H4C15, HAP1, HAPLN1, HAPLN3, HAS1, HBD, HES4, HGD, HHEX, HIVEP2, HJURP, HKDC1, HMGA2, HMMR, HOXA2, HROB, HS3ST3A1, HSD11B1, HSD17B2, HSD3B1, HSF4, HSPB3, HSPB7, HTR1B, HTR2A, ICAM1, ICAM2, ICAM5, ID4, IFNE, IGFBP5, IGSF9B, IL11, IL12A, IL13RA2, IL15RA, IL1A, IL1B, IL1RAPL1, IL32, IL33, IL4I1, IL6, IL6R, IL7R, INA, INHBA, INHBB, IQGAP3, IQSEC3, IRAG1, IRAK2, ITGA1, ITGA2, ITGA6, ITGB1BP2, ITGB2, JCHAIN, JPH2, KCNC4, KCND3, KCNIP4, KCNJ15, KCNJ2, KCNJ6, KCNJ8, KCNK7, KCNN2, KCNS1, KCTD4, KIAA2012, KIF11, KIF14, KIF17, KIF18A, KIF18B, KIF20A, KIF20B, KIF21A, KIF23, KIF24, KIF2C, KIRREL3, KISS1, KLHL29, KLHL30, KNL1, KRT15, KRT34, KRT7, KRT80, KRT81, KRTAP1-5, KRTAP2-3, KRTAP7-1, KRTCAP2, KYNU, L1CAM, LAMA1, LAMA3, LAMA4, LAMC2, LAMP3, LBH, LCNL1, LCP1, LDB3, LENG8, LIF, LIMCH1, LMNTD1, LMOD1, LPAR3, LPXN, LRATD1, LRP8, LRRC15, LRRC2, LRRC69, LRRC7, LRRK2, LRRN3, LSMEM1, LY6G5B, LYN, M1AP, MAD2L1, MAL2, MANEAL, MANSC4, MAP2K3, MAP3K5, MAP3K9, MAP6, MAP7D2, MARCHF1, MARCHF4, MASP1, MASP2, MCAM, MCHR1, MCM10, MCTP1, MEDAG, MEGF11, MESP1, MFAP5, MGAT5, MGLL, MISP3, MKI67, MMP10, MMP12, MMP24, MMP3, MMP8, MND1, MNMIP1, MPO, MPP4, MRPS24, MSH5, MSS51, MT1E, MT1G, MT2A, MTMR7, MTUS2, MXD3, MYBL1, MYCT1, MYEF2, MYEOV, MYH15, MYLK, MYOCD, MYOM3, MYOZ2, MYPN, N4BP3, NABP1, NALCN, NAMPT, NAV2, NAV3, NCAPG, NCAPH, NCEH1, NEFL, NEFM, NEIL3, NEK10, NEK2, NEURL1B, NFATC2, NFKBID, NHLH1, NLGN1, NLRP3, NNAT, NOG, NPIPA2, NPIPB11, NPIPB4, NPPB, NPTX1, NPTXR, NPY, NPY4R, NR3C2, NR4A1, NR4A2, NR4A3, NRGN, NSG1, NT5E, NTF3, NTN1, NTN4, NTSR1, NUAK2, NUF2, NXPH3, NYAP2, ODAPH, OLFM1, OLR1, OPCML, OR51B5, ORC1, OSTM1, OTULINL, OXTR, P2RX5, P2RX7, P2RY6, P3H2, PABPC1L, PADI1, PAG1, PAPPA, PAPPA2, PAQR5, PARD3B, PARD6B, PBK, PCDH19, PDCD1LG2, PDE11A, PDE4C, PDE5A, PDZK1, PDZK1IP1, PERP, PF4V1, PFKFB3, PFKFB4, PILRB, PIMREG, PIPOX, PKD1L1, PKMYT1, PLA2G4C, PLAAT3, PLAU, PLCB4, PLD5, PLEKHN1, PLK4, PLOD2, PLPPR3, PLSCR3, PNMA8C, PODN, PODXL, POLQ, POLR2J3, POSTN, POU2F2, PPFIA4, PPP4R4, PRKAA2, PRND, PRR11, PRSS53, PSG5, PSMC3IP, PSRC1, PTGES, PTGES3L, PTGIR, PTGS2, PTPRB, PTPRN, PTTG1, RAB17, RAB3A, RAB3B, RAB3D, RAB4B, RAD51AP1, RAD54L, RAMP1, RASD1, RASD2, RASEF, RASGRP1, RASSF2, RASSF3, RBM20, RBM24, RCAN1, RCVRN, RDH10, RDM1, RELN, REN, RET, RFLNA, RGMB, RGPD5, RGS11, RGS5, RGS7, RIMS1, RIPOR2, RIPOR3, RND3, RNF144B, RNF152, RNF207, RORA, RPL36A, RPS6KA6, RPS6KL1, RRAD, RRM2, RSKR, RSRP1, RTL1, RTL3, RTN1, RUMY1, SAA1, SAA2, SACK1D, SAMD12, SAMD4A, SAT1, SBSPON, SCG2, SCHIP1, SCIN, SCN9A, SEC11C, SEC31B, SEMA3A, SEMA3E, SEMA3F, SEMA6A, SERPINB2, SERPINB7, SERPIND1, SERPINE1, SERTM2, SGIP1, SH2D5, SH3RF2, SH3TC2, SHCBP1, SHISA3, SHISAL1, SHROOM3, SIGLEC15, SIM2, SIRPA, SKA3, SLA, SLAMF9, SLC13A4, SLC14A1, SLC16A14, SLC1A1, SLC1A2, SLC1A7, SLC23A3, SLC25A27, SLC28A3, SLC2A1, SLC2A5, SLC47A1, SLC4A4, SLC6A17, SLC7A14, SLC7A2, SLC9A3, SLC9A7, SLC9C1, SLCO2B1, SLCO4A1, SLFNL1, SMIM43, SMOC1, SMPD3, SMURF2, SNAP25, SOCS2, SOD2, SORBS1, SORT1, SPAG5, SPATA4, SPC24, SPDYE1, SPNS2, SPOCD1, SSTR2, STAT4, STC1, STEAP1, STEAP1B, STEAP2, STRIP2, SUCNR1, SULF1, SVIL, SYNGR2, SYNGR3, SYNM, SYNPO2L, SYT14, SYT15, TAS2R4, TBC1D3L, TCF21, TCIM, TENM2, TFAP2A, TG, THBS1, TICRR, TK1, TLE6, TMEM100, TMEM151A, TMEM156, TMEM158, TMEM178A, TMEM178B, TMEM179, TMEM184A, TMEM229B, TMEM52B, TMOD1, TMTC1, TNFAIP3, TNFRSF11B, TNFRSF25, TNIP3, TPD52, TPPP, TRABD2A, TREM1, TRIM36, TRIM55, TRIP13, TRMT9B, TROAP, TRPA1, TSPAN12, TSPAN18, TSPAN2, TTC14, TTLL3, TTYH1, TUBA4A, TYRP1, UBAP1L, UBE2T, UCN2, USP44, USP53, VAMP1, VEGFC, VEPH1, VGF, VPS13A, WDR62, WFDC1, WNK4, WNT16, WNT2B, WNT5A, WNT7B, WSB1, WWC1, XDH, XG, XRCC2, XYLT1, YJEFN3, ZC3H12A, ZDHHC11, ZDHHC14, ZDHHC23, ZNF117, ZNF320, ZNF559-ZNF177, ZP1, ZPLD1, ZSWIM5, ZWINT, ZYG11A
Column: KAUP_A_2568487_SM3802.xlsx-venn-elements

Genes (17): BIRC3, CCL20, CSF3, CXCL6, CXCL8, DRAM1, IL1A, IL1B, IL33, IL6, KYNU, LCP1, LYN, MMP3, OLR1, SAA1, SOD2
Column: KAUP_A_2568487_SM3802.xlsx-pathway_heatmap-gene

Paper: PMC12758335 (part 2 of 2)
